Paper: PMC11089137
Gene lists read by software from the paper's tables and supplementary files (Rummagene). Names were converted to human gene symbols, whatever the organism studied; row order is not kept.

Column: DataSheet_1.docx-1-Table_S2_the_primers_of_GAPDH_POLD1_NFE2L2_and_DLD
Genes (9): G6PD, MLKL, GSDMD, CASP1, RIPK3, CDCA8, CXCL9, CASP7, CTSC

Column: DataSheet_1.docx-2-Table_S3_The_prognostic_values_of_20_DEGs_in_HCC_patients_with_a_univariate_Cox_regression_model
Genes (20): NLRC4, GSDMD, NLRP3, MEFV, IRF1, AIM2, CASP6, TRADD, PARP1, TNFAIP3, PSTPIP2, RIPK3, RIPK1, FADD, CASP8, MLKL, PYCARD, CASP1, CASP7, ZBP1
